Gene lists read by software from the paper's tables and supplementary files (Rummagene). Names were converted to human gene symbols, whatever the organism studied; row order is not kept.

Genes (5): ACTA2, COL1A1, FAP, TNC, VIM
Column: mmc2.docx-3-Fibroblast_genes

Genes (5): CDH5, EPCAM, GAPDH, HPRT1, KRT8
Column: mmc2.docx-4-Endothelial_genes

Paper: PMC8528684
